Source: Rummagene, which extracts columns of genes from supplementary tables. Genes are given as human symbols even where the study used another organism, and not in the table's order.

Genes (10): SOD2, TNFRSF12A, DUSP1, TNFRSF10D, SERPINE2, TNFSF9, CCN1, OSMR, IL6, TIMP1
Column: ijms-23-10916.nxml--Target_Symbol
Caption: (CYR61, TIMP1, SOD2, IL6, SERPINE2, DUSP1, TNFSF9, OSMR, TNFRSF10D, and TNFRSF12A) are listed in **Table 2**  Molecular docking results of 10 key expressed proteinsCYR61TIMP1SOD2IL6SERPINE2DUSP1TNFSF9OSMRTNFRSF10DTNFRSF12A

Paper: PMC9504056
